Source: Rummagene, which extracts columns of genes from supplementary tables. Genes are given as human symbols even where the study used another organism, and not in the table's order.

Genes (5): ALDH1L1, CRX, PAX6, RHO, TUBB3
Column: IJO-72-962.nxml-Table_2-Gene_name

Paper: PMC11329825
